Source: Rummagene, which extracts columns of genes from supplementary tables. Genes are given as human symbols even where the study used another organism, and not in the table's order.

Genes (987): ABCA8 ABCC1 ABCD3 ABCE1 ABCF3 ABRACL ACADL ACOT9 ACOX2 ACP1 ACSBG2 ACTA1 ACTN1 ACTN2 ACTN4 ADA ADD3 ADI1 ADNP2 ADSL ADSS1 AFP AGA AGL AGRN AGT AHCY AHSA1 AIDA AIMP2 AK2 AKR1E2 AKR7A2 AKT1 ALDH1A3 ALDH1L2 ALDOB ALG12 ALG5 ALKBH3 ALOX15B AMPD2 ANKFY1 ANKMY2 ANLN ANO5 ANXA1 ANXA2 ANXA4 ANXA5 ANXA6 ANXA7 ANXA8L1 AP2S1 APOA4 APOB APPL2 ARF1 ARF4 ARHGAP1 ARHGAP25 ARHGDIB ARL8A ARL8B ARMC1 ARMC6 ARMC8 ARPC1B ARPC2 ARPC3 ARPC4 ARSB AS3MT ASAH1 ASPG ATAD1 ATAD3B ATAD5 ATG3 ATL1 ATP1B1 ATP2A1 ATP2B4 ATP5F1C ATP5F1E ATP5MF ATP5MG ATP5MK ATP5PB ATP5PD ATP5PF ATP5PO ATP6AP1 ATP6V1C1 ATP6V1D ATP6V1E1 ATP6V1G1 ATP6V1H ATXN7L3 B2M BAAT BAZ1B BCAR3 BDH2 BHMT2 BICD2 BLMH BPNT2 BRCA1 BRD3 BUB1 BYSL BZW1 CAB39 CALD1 CALML3 CAMK2D CAND1 CAND2 CANT1 CAP2 CAPRIN1 CAPZB CARD9 CASK CASP1 CASP3 CAT CBFB CBLL1 CCDC97 CCNB1 CCT2 CCT3 CCT5 CCT6A CCT7 CCT8 CD109 CD1C CD2 CD44 CD72 CD74 CDC20 CDC27 CDC42BPA CDCA2 CDK12 CDK5 CEP85 CERS4 CFAP20 CFL2 CHAF1A CHAF1B CHCHD3 CHEK1 CHMP1B CHMP4B CHORDC1 CHP1 CISD1 CISD2 CKAP2 CKAP4 CKM CLIC2 CLIC3 CLIC4 CLMN CLN5 CLSPN CLTCL1 CMAS CMPK1 CMPK2 CNPY2 COA7 COG3 COG4 COL12A1 COL14A1 COL17A1 COL1A1 COL1A2 COL3A1 COL6A3 COLEC12 COPE COPS2 COPS3 COPS4 COPS8 COPZ1 COQ5 COQ6 COQ9 COTL1 COX4I1 COX5A COX6A1 COX6C COX7A2 COX7B COXFA4 CPPED1 CPT1A CRABP1 CRELD2 CRIP2 CRNKL1 CRY1 CRYM CS CSE1L CST3 CSTF3 CTBP1 CTBP2 CTH CTNNA1 CTNNB1 CTSC CTSD CTSG CTSZ CTU2 CUL1 CUL2 CUL5 CUX1 CYFIP1 CYGB CYP20A1 CYP51A1 CYRIA CYRIB CYTH3 DAAM2 DAP DCHS1 DCLK1 DCN DCPS DCTN2 DCUN1D1 DDHD2 DDX28 DEK DENND10 DERA DHCR7 DHRS7 DHRS7B DLGAP5 DNAJA1 DNAJA4 DNAJC1 DNAJC3 DNAJC8 DNASE2 DNMT3A DPF3 DPM1 DPY19L1 DROSHA DSTN DTYMK EAF2 ECH1 ECI1 ECI2 ECT2 EDRF1 EED EEF1B2 EFHD1 EFNB1 EIF1 EIF2AK4 EIF2B2 EIF2S1 EIF3E EIF3K EIF3L EIF3M EIF4A2 ELMO1 ELMO2 ELMO3 EML4 ENAH ENO1 ENO3 ENTPD2 EPHB2 EPHX2 EPX ERGIC1 ERI3 ERO1B ERP29 ERP44 ESCO2 ESF1 ETFDH EVI2A EXOC8 EZH2 EZR F2 F3 FABP4 FABP5 FABP7 FADD FAF2 FAHD1 FAM76B FANCD2 FAR1 FARP1 FAS FASTKD4 FAU FBN2 FBN3 FBP1 FBXO5 FDPS FECH FEN1 FHIP2A FIP1L1 FKBP10 FKBP9 FLI1 FLOT2 FMO3 FNBP1L FNTA FUS FYTTD1 GABPA GALNT6 GBP7 GCAT GCDH GEMIN5 GET3 GGA2 GGPS1 GGT5 GLA GLCCI1 GLOD4 GMFB GMNN GMPR GNA11 GNA13 GNAI1 GNAI2 GNAO1 GNAQ GNAS GNPDA1 GNPDA2 GNS GOLPH3 GPD1L GPD2 GPX3 GRK2 GRPEL1 GSN GSTK1 GSTM2 GSTO2 GSTZ1 GUK1 GYPC HACD3 HADH HBB HBE1 HBS1L HCCS HCLS1 HDAC4 HDHD2 HERPUD2 HIP1 HIP1R HJURP HK1 HKDC1 HLCS HMCES HMGA2 HMGCS1 HMGN1 HMOX2 HNMT HNRNPA1 HNRNPA3 HNRNPH2 HPCAL1 HPS5 HRAS HSD17B11 HSDL2 HSP90AB1 HSPA12A HSPA4L HSPA8 HSPB1 HSPB7 HSPBP1 HSPH1 IGBP1 IGF1R IGF2BP1 IKBKB IL18 IL2RG IL4R ILK IMPA2 INCENP INPP5A INTS10 INTS8 IPO13 IPO4 IPO7 IPO9 IQGAP2 IQGAP3 IRAK2 ITGA4 ITGA9 ITGB2 JAK1 JAM3 JCAD JCHAIN JMJD6 JPT1 KANK3 KARS1 KATNAL2 KCTD15 KHDC4 KIF15 KIF4A KNL1 KPNA1 KPNA3 KPNA6 KPNB1 KRT14 KRT18 KRT8 L3HYPDH LAMTOR1 LANCL1 LANCL2 LARP4B LDB3 LECT2 LIMS1 LIMS2 LIN7C LMCD1 LRP1 LRPPRC LRRC40 LTA4H LUM LY86 LYPLA2 LZIC MAP1B MAP2K6 MAPK11 MAPK14 MAPK9 MAPKAPK3 MAPRE1 MARCKSL1 MCEE MCM2 MCM4 MCM5 MCM6 MCRIP1 MCTS1 MDK MED8 MERTK MGAT2 MGLL MIMS2 MIPEP MIS18BP1 MKI67 MME MMRN2 MMS19 MMUT MNAT1 MOB4 MOSPD1 MPC2 MPST MPZL2 MRC2 MRPL1 MRPL12 MRPL44 MRPS22 MRPS27 MRPS34 MSH2 MSH6 MSRB3 MTFP1 MTFR1 MTMR9 MTPAP MTX2 MUC13 MYBL2 MYBPC1 MYD88 MYH10 MYH11 MYH7 MYH7B MYH9 MYL11 MYL6 MYO1C MYO5A MYO6 NAA15 NAA16 NAA25 NAA50 NAAA NAPA NASP NCAM1 NCAPH2 NCBP1 NCKAP1 NCKAP1L NDC80 NDRG1 NDUFA1 NDUFA10 NDUFA13 NDUFA2 NDUFA5 NDUFA6 NDUFA8 NDUFA9 NDUFAB1 NDUFAF2 NDUFAF5 NDUFB10 NDUFB7 NDUFB9 NDUFS3 NDUFS8 NDUFV2 NEIL1 NELFA NELFB NEMF NFKB2 NFYC NID2 NIPSNAP1 NIPSNAP2 NLRX1 NME6 NMNAT1 NMRK2 NMT2 NOM1 NPL NPM3 NSA2 NSD2 NSDHL NT5C1B NUDT21 NUP188 NUP210 NUP50 NUP93 NUSAP1 OLFML3 OPA1 OPTN ORC1 OSTC OSTF1 OTUB1 P3H3 P4HB PACSIN3 PAPLN PARVA PARVB PBK PCID2 PCNP PDCD6 PDCL3 PDE3A PDIA4 PDIA5 PDK1 PDK3 PEX5 PGAM1 PGAM5 PGM3 PGRMC1 PGRMC2 PHB2 PHF10 PHYKPL PIK3AP1 PIP4K2A PIP4K2B PLCD1 PLEKHA1 PLOD2 PLS3 PLXNB2 PMPCA PMVK POLR2I POR POSTN POU2F1 PPCS PPIF PPL PPME1 PPP1CA PPP1CB PPP1CC PPP1R21 PPP1R7 PPP1R9B PPP2CA PPP3CA PPP3R1 PPP4R3A PRDX4 PRDX6 PRIM1 PRKACB PRKAG1 PRKAR2A PRKCA PRKCD PRKD3 PRPS1L1 PRUNE1 PSMA1 PSMA7 PSMB2 PSMC2 PSMC3 PSMC5 PSMC6 PSMD10 PSMD11 PSMD12 PSMD13 PSMD3 PSMD5 PSMD6 PSME3 PSME3IP1 PSMG1 PTGDS PTGFRN PTP4A2 PTPA PTPN13 PTPRC PTPRM PYGB RAB10 RAB11B RAB12 RAB14 RAB15 RAB1B RAB23 RAB2A RAB31 RAB34 RAB35 RAB3A RAB3B RAB43 RAB5A RAB5C RAB6A RAB7A RAB8B RACGAP1 RAD18 RAI14 RALA RALB RANBP1 RANBP6 RANGAP1 RAP1GDS1 RASA3 RASAL1 RBM23 RBM3 RBM38 RBMS3 RBMX2 RBP5 RBPMS2 RCN1 RCN2 RDH10 RDX RECK RECQL5 REEP5 REXO4 RFC4 RFC5 RFTN1 RFX7 RFXAP RGS10 RHOT2 RNF113B RNH1 RO60 ROCK2 ROMO1 RPIA RPL34 RPL37 RPP30 RPRD1B RPS17 RPS28 RRAGA RRP15 RSRC1 RSRC2 RSU1 RUNX1 S100A10 S100A11 S100A6 SAAL1 SAR1A SBDS SCAF11 SCAMP1 SCD SCFD1 SCFD2 SCO2 SDHB SDHC SDR16C5 SEC11A SEC11C SEC22B SEC61A1 SELENBP1 SELENOM SEPTIN11 SEPTIN2 SEPTIN5 SEPTIN7 SEPTIN8 SERF2 SERPINB10 SERPINB2 SERPINB6 SERPINF1 SET SF3B4 SF3B5 SF3B6 SFN SFRP1 SFXN3 SGO1 SH3BP1 SH3KBP1 SHCBP1 SIRT5 SKIC3 SKP1 SLBP SLC25A1 SLC25A22 SLC25A4 SLC25A5 SLC26A5 SLC4A1 SLC6A6 SLCO2B1 SLIRP SLX4 SMARCAD1 SMC4 SMIM19 SMPD4 SMS SMYD5 SNF8 SNRPA1 SNTA1 SNTB2 SNX12 SNX3 SNX32 SNX4 SOD1 SOD3 SPAG5 SPATA2 SPG21 SPINK5 SPOUT1 SPPL2A SPTAN1 SPTBN1 SPTY2D1 SRL SRP68 SRPRB SS18 SSBP2 SSBP3 STIP1 STK38L STMN1 STMN2 STX12 STX7 STXBP1 STXBP3 SUCLG2 SULT1B1 SULT1E1 SUPV3L1 SVIL SWAP70 SYAP1 SYNGR3 TACC3 TALDO1 TAMM41 TAPBP TARS1 TBK1 TCEA1 TCP1 TFEB TGFB1 TGFBI TGFBR3 TGM3 TGM4 TIMD4 TIMM21 TIMM50 TIPIN TJP1 TJP3 TKFC TMED5 TMEM214 TMEM231 TMEM38B TMEM59 TMEM87B TMOD3 TMPO TNNC2 TNPO1 TOMM70 TOP1 TPM1 TPM2 TPM3 TPM4 TPP1 TPRKB TPST2 TPX2 TRAF4 TRIP13 TRNT1 TSNAX TSPAN15 TSPAN3 TTC27 TTLL12 TTPAL TUBAL3 TUBGCP2 TXNDC12 TXNRD1 TYW5 UBAC1 UBAP2L UBE2I UBE2J1 UBLCP1 UCHL3 UFL1 UGGT1 UGT2A1 UHRF1 ULK3 UNC45A UPP1 UQCR10 UQCRHL UQCRQ UROD USP25 USP43 UTRN VCL VGLL4 VPS33B VPS35 VPS53 VTN VWF WASHC4 WASHC5 WDHD1 WEE1 WLS WTAP WWC3 XPO1 XPO4 XPO5 XPO7 XXYLT1 YAP1 YBX1 YKT6 YTHDF1 YWHAB YWHAE YWHAG YWHAH YWHAQ YWHAZ ZC2HC1A ZCCHC10 ZGPAT ZMAT2 ZMPSTE24 ZNF207 ZNF740 ZRANB2 ZW10
Column: Table_1.XLSX-I7vsC-Gene_name
Caption: segments numbered 138,043. In total, 8,193 proteins were identified, of which 7,842 were quantified (**Supplementary Table 1**)  Click here for additional data file

Genes (870): ABCA8 ABCC1 ABCD3 ABCE1 ABCF3 ABHD10 ABI3 ABRACL ACADSB ACP1 ACSBG2 ACSL5 ACTN2 ACTN4 ADD1 ADD3 ADI1 ADNP2 ADSL ADSS1 AFP AGRN AGT AHCY AHSA1 AIMP2 AK2 AKR7A2 AKT1 ALB ALDH1L2 ALDH5A1 ALDH7A1 ALDOB ALG12 ALG2 ALG5 ALOX15B AMPD2 AMPD3 ANAPC10 ANKMY2 ANO5 ANPEP ANXA1 ANXA2 ANXA4 ANXA5 ANXA6 ANXA7 ANXA8L1 AP2S1 APOA4 APOB APOH APPL2 ARF1 ARF4 ARHGAP1 ARHGAP15 ARHGAP25 ARHGAP8 ARHGDIB ARHGEF26 ARMC6 ARMC8 ARPC1B ARPC2 ARPC4 ARSA AS3MT ASMTL ASPG ASS1 ATAD1 ATAD3B ATL1 ATP12A ATP2A1 ATP2A3 ATP5F1C ATP5F1E ATP5MF ATP5MG ATP5PB ATP5PD ATP5PF ATP5PO ATP6V1C1 ATP6V1D ATP6V1E1 AURKB B2M BAAT BAP1 BCAS2 BCKDHA BDH2 BHMT2 BICD2 BLMH BRCA2 BRDT BSDC1 BST1 BUB1 BUB1B BYSL BZW1 C4A CAB39 CALML3 CAND2 CAPN6 CAPZB CARD11 CARD9 CARMIL2 CASK CASP3 CASP6 CASP8 CAT CBFB CBL CCDC12 CCT2 CCT3 CCT5 CCT6A CCT7 CCT8 CD109 CD151 CD1C CD40 CD82 CDC16 CDC27 CDC37 CDCA2 CDK5 CEBPD CFAP20 CGNL1 CHCHD3 CHCHD6 CHMP1B CHMP4B CHORDC1 CHP1 CIRSR CISD1 CISD2 CKAP2 CKAP4 CKM CLIC2 CLIC3 CLIC4 CLN5 CLSPN CLTCL1 CMAS CNN2 CNPY2 COA7 COG3 COG4 COL12A1 COL14A1 COL1A1 COL1A2 COL3A1 COL6A3 COLEC12 COPE COPS2 COPS3 COPS4 COPZ1 COQ3 COQ5 COQ6 COQ9 CORO1C COX4I1 COX5A COX6A1 COX6C COX7A2 COXFA4 CPQ CPT1A CRABP1 CRAT CRIP1 CRIP2 CRNKL1 CRY1 CRYM CS CSE1L CSK CST3 CSTF3 CTNNA1 CTNNB1 CTNNBL1 CTSB CTSC CTSD CTSG CTSZ CUL1 CUL2 CUL5 CUX1 CYBA CYFIP1 CYGB CYLD CYP20A1 CYRIA CYRIB CYTH3 DAB2 DCHS1 DCPS DCUN1D1 DENND10 DERA DHRS7 DHRS7B DHX29 DLG1 DLGAP5 DNAJA4 DNAJB6 DNAJC3 DNAJC8 DNASE2 DNMT3A DOCK2 DOCK8 DOK1 DPF3 DPM1 DPY19L1 DTYMK ECH1 ECI1 ECI2 ECT2 EDC4 EEF1B2 EFHD1 EFHD2 EFNB1 EIF1 EIF2B2 EIF2S1 EIF3E EIF3K EIF3L EIF3M EIF4A2 ELMO2 EML4 ENAH ENO1 ENPP3 ENTPD2 EPHB2 EPHX2 EPX ERGIC1 ERO1B ERP44 ETFDH EZR F13A1 F2 FABP5 FABP7 FAF2 FAM133B FAM3C FAM76B FAR1 FASTKD4 FBN2 FBN3 FBP1 FBXO5 FCHSD1 FDPS FECH FHIP2A FKBP10 FKBP9 FLI1 FLOT2 FMO3 FNDC1 FSCN1 FUCA1 FYB1 FYN GABPA GBP7 GCAT GCDH GGA2 GGCT GGPS1 GGT5 GHITM GIT1 GLA GLCCI1 GMFB GMIP GMPR GNA11 GNA13 GNAI1 GNAI2 GNAO1 GNAQ GNAS GNE GNPDA2 GNS GOLIM4 GOLM1 GPD1L GRAPL GRK2 GRPEL1 GSDMA GSN GSTK1 GSTM2 GSTO2 GSTZ1 GUK1 GYPC H2AX HACD3 HADH HBS1L HCLS1 HDHD2 HEATR5B HIP1 HIP1R HIVEP2 HK1 HKDC1 HMCES HMGA2 HMOX2 HNMT HNRNPA3 HPCAL1 HPS5 HRAS HSD17B11 HSD17B12 HSDL2 HSP90AB1 HSPA4L HSPA8 HSPBP1 HSPH1 HTRA1 IDUA IER3IP1 IGF1R IGF2BP1 IKBKB IL18 IL2RG IL4I1 IL4R ILK IMPA2 INCENP ING2 INIP INPP5A INPPL1 INTS10 INTS2 INTS8 IPO4 IPO7 IPO9 IQGAP2 IQGAP3 IRAG2 IRAK2 ISLR ITGA4 ITGB2 JAK1 JAM3 JCAD JCHAIN JMY JPT1 KCTD15 KIF15 KIF18B KLHL6 KPNA1 KPNA3 KPNB1 KRT18 KRT8 LAMTOR1 LANCL1 LANCL2 LCP2 LDB3 LDHB LECT2 LIMS1 LIMS2 LIN7C LRP1 LRPPRC LRRC40 LSM14A LY86 LYZ LZIC MAP2K6 MAPK14 MAPK8IP3 MAPK9 MAPKAPK3 MARCKS MARCKSL1 MAT1A MBNL1 MCEE MCRIP1 MCTS1 MED8 MERTK METTL14 METTL18 MGLL MGST1 MIMS2 MIPEP MIS18BP1 MMRN2 MMUT MOSPD1 MPC2 MPHOSPH8 MRC2 MRPL1 MRPL12 MRPL24 MRPL39 MRPL43 MRPL44 MRPS17 MRPS2 MRPS22 MRPS27 MRPS34 MSH2 MTA1 MTFP1 MTPAP MTX2 MYBL2 MYBPC1 MYD88 MYH10 MYH7 MYH7B MYH9 MYL11 MYL6 MYO5A MYO6 MYO9B NAA15 NAA16 NAA25 NAA50 NAAA NAPA NASP NCAM1 NCAPH2 NCKAP1 NCKAP1L NDC80 NDUFA1 NDUFA10 NDUFA2 NDUFA5 NDUFA6 NDUFA8 NDUFA9 NDUFAB1 NDUFAF2 NDUFB10 NDUFB7 NDUFB9 NDUFS3 NDUFS8 NEDD9 NEIL1 NELFB NFKB2 NHERF1 NIBAN2 NIPSNAP1 NIPSNAP2 NME6 NMRK2 NMT2 NNT NOM1 NPM3 NR2F6 NSDHL NT5C1B NUDT21 NUMB NUP50 NUP93 OCLN OPTN ORC1 OSBP2 OSTC OTUB1 OTUD4 P2RX4 P3H3 P4HB PACSIN2 PACSIN3 PAG1 PAPLN PAPSS2 PARVA PAXBP1 PBK PCID2 PCNP PDCD6 PDCL3 PDE3A PDIA4 PDIA5 PDK1 PDK3 PEX5 PGAM1 PGLYRP2 PGM3 PGP PGRMC1 PGRMC2 PHB1 PHB2 PHYKPL PIK3AP1 PIK3CA PLD1 PLK2 PLOD2 PLS3 PMPCA PMS1 PMVK PNRC1 POLA1 POLL POLR2I POMGNT1 POR POSTN POU2F1 PPCS PPIC PPL PPP1CA PPP1CC PPP1R2 PPP1R7 PPP1R9B PPP2CA PPP3R1 PRDX4 PRIM1 PRKACB PRKAG1 PRKAR2A PRKCD PRKD3 PRPS1L1 PSAP PSMA1 PSMA7 PSMB2 PSMC2 PSMC3 PSMC5 PSMC6 PSMD10 PSMD11 PSMD12 PSMD13 PSMD3 PSMD6 PSME3IP1 PTGDS PTGR1 PTK7 PTP4A2 PTPA PTPRC PTPRM PXDN RAB11B RAB14 RAB15 RAB2A RAB34 RAB35 RAB3A RAB3B RAB5A RAB5C RAB6A RAB7A RAB8B RAC2 RAD18 RAI14 RALA RALB RANBP1 RANBP6 RANGAP1 RAP1GDS1 RASA3 RASAL1 RASSF2 RBM3 RBM38 RBMS3 RBP5 RCHY1 RCN1 RCN2 RCSD1 RDH10 RDX RECK RECQL5 REEP5 REPS2 RFC4 RFC5 RFXAP RMDN1 RNF168 RNH1 RO60 ROCK2 ROMO1 RP9 RPIA RPP30 RPRD1B RPS28 RREB1 RSU1 S100A10 S100A11 S100A6 SAAL1 SAR1A SAR1B SASS6 SBDS SCAMP1 SCD SCEL SCFD1 SDHB SDHC SDR16C5 SEC11A SEC11C SEC22B SEC61A1 SELENBP1 SELENOM SEPTIN11 SEPTIN2 SEPTIN7 SEPTIN8 SERPINB10 SERPINB2 SERPINF1 SERPINF2 SF3B5 SF3B6 SFN SGO1 SH3BP1 SH3KBP1 SH3PXD2B SHCBP1 SKIC3 SKP1 SLBP SLC25A1 SLC25A4 SLC25A5 SLC25A6 SLC2A6 SLC6A6 SLIRP SMIM19 SMPD4 SMPDL3A SNAP91 SNF8 SNRPA1 SNTB1 SNX12 SNX3 SNX32 SNX4 SOD3 SP4 SPAG5 SPATA2 SPINK5 SPTAN1 SPTBN1 SPTY2D1 SRL SRP68 STIP1 STK4 STMN1 STMN2 STX12 STX7 STXBP3 SUCLG2 SULT1B1 SULT1E1 SUPV3L1 SURF1 SVIL SWAP70 SYAP1 SYNGR3 SYNPO TALDO1 TAPBP TARS1 TCEA1 TCP1 TEAD1 TEC TGFBR3 TGM3 TGM4 TIMD4 TIMM50 TJP2 TJP3 TM9SF2 TMED5 TMEM11 TMEM214 TMEM38B TMEM59 TMOD3 TNPO1 TNRC6A TOMM34 TOMM70 TPM3 TPM4 TPRKB TPRN TPST1 TPST2 TPTE TPX2 TRNT1 TSNAX TSPAN15 TSPAN18 TSPAN3 TTC38 TTPAL TTYH3 TUBAL3 TUBGCP2 TXNRD1 UBAC1 UBE2I UBLCP1 UCHL3 UFL1 UGT2A1 ULK3 UNC45A UPP1 UQCR10 UQCRHL UQCRQ USP43 UTP6 UTRN VANGL1 VCL VPS16 VPS33B VPS35 VPS53 VWF WASHC4 WASHC5 WLS WTIP WWP2 XPO1 XPO4 XPO7 XPOT XXYLT1 YAP1 YKT6 YWHAB YWHAE YWHAG YWHAH YWHAQ YWHAZ ZC2HC1A ZCCHC10 ZCCHC4 ZFYVE26 ZHX2 ZMAT2 ZMIZ1 ZMPSTE24 ZNF512B ZRANB2 ZW10
Column: Table_1.XLSX-I14vsC-Gene_name
Caption: segments numbered 138,043. In total, 8,193 proteins were identified, of which 7,842 were quantified (**Supplementary Table 1**)  Click here for additional data file

Genes (780): ABCA8 ABCB7 ABCC1 ABCD3 ABCE1 ABCF3 ABRACL ACAD9 ACP1 ACSL5 ACTN2 ACTN4 ACVR1C ADAMDEC1 ADSL ADSS1 AFP AGL AGRN AGT AHCY AIMP2 AK2 AKR7A2 ALB ALDH1L2 ALDH5A1 ALDH7A1 ALG12 ALG5 ALOX15B ALOX5AP AMACR AMPD2 ANKMY2 ANO5 ANXA1 ANXA2 ANXA4 ANXA5 ANXA6 ANXA8L1 AOAH AP2S1 APOA4 APOB APOH ARF1 ARF4 ARHGAP1 ARHGAP25 ARHGDIB ARHGEF26 ARMC6 ARMC8 ARPC1B ARPC4 ARSA ARSB AS3MT ASAH1 ASPG ATAD1 ATAD3B ATL1 ATP2A1 ATP2A3 ATP5F1C ATP5F1E ATP5MF ATP5MG ATP5PB ATP5PD ATP5PF ATP5PO ATP6V1C1 ATP6V1E1 ATRN B2M BAAT BCAS2 BDH2 BHMT2 BICD2 BIN1 BLMH BST1 BUB1 BYSL BZW1 C4A CA2 CAB39 CAND2 CAPZB CARD9 CAT CBFB CBX6 CCDC12 CCNB1 CCT2 CCT3 CCT5 CCT6A CCT7 CCT8 CD109 CD151 CD1C CD200 CD36 CD40 CD82 CDC20 CDCA2 CDK5 CDV3 CENPQ CFAP20 CGNL1 CHCHD10 CHCHD3 CHMP1B CHMP2B CHMP4B CHORDC1 CHP1 CISD2 CKAP2 CKAP4 CKM CLDN1 CLIC2 CLIC3 CLIC4 CLN5 CLSPN CLTCL1 COA7 COG4 COG7 COL12A1 COL14A1 COL1A1 COL1A2 COL3A1 COL5A1 COL6A3 COLEC12 COPE COPS2 COPS3 COPS4 COPZ1 COQ5 COQ6 COQ9 COX4I1 COX5A COX6A1 COX6C COX7A2 COXFA4 CPPED1 CPT1A CR1L CRABP1 CRIP2 CRYL1 CRYM CS CSE1L CSF1R CST3 CSTA CTBP2 CTNNA1 CTNNB1 CTNNBL1 CTSB CTSD CTSG CTSS CUL1 CUL2 CUL5 CUX1 CYBA CYFIP1 CYGB CYP20A1 CYRIA CYRIB CYTH3 DAB2 DAP DCHS1 DCLK1 DCPS DCUN1D1 DDT DENND10 DENND2D DERA DHRS7 DHRS7B DHX29 DLGAP5 DNAJA4 DNAJC1 DNAJC3 DNAJC8 DNASE2 DNMT3A DOCK2 DOK1 DPF3 DPM1 DPY19L1 DTX3L DTYMK ECH1 ECI1 ECT2 EDF1 EDRF1 EEF1B2 EFHD1 EFHD2 EFNB1 EFNB2 EIF1 EIF2B1 EIF2B2 EIF2S1 EIF3E EIF3K EIF3L EIF3M EIF4A2 ELMO3 EML4 ENPP3 ENTPD2 EPHB2 EPHX2 EPX ERO1B ERP44 ESCO2 ETFDH EXOC8 EZR F2 F3 F9 FABP5 FABP7 FADD FAF2 FAHD1 FAM133B FAR1 FAS FASTKD4 FBN2 FBN3 FBP1 FBXO5 FCHSD1 FDPS FECH FHIP2A FKBP10 FKBP9 FLI1 FMO3 FNTA FYB1 FYTTD1 GANC GBP7 GCDH GCLC GGA2 GGPS1 GHITM GIT1 GLA GLCCI1 GLOD4 GMFB GMPR GNA11 GNA13 GNAI1 GNAI2 GNAO1 GNAQ GNAS GNPDA2 GOLPH3 GPCPD1 GPD1L GRPEL1 GSDMA GSN GSTK1 GSTM2 GSTO2 GSTZ1 GUK1 GYPC HACD3 HAGH HBE1 HCLS1 HDHD2 HEATR5B HERPUD1 HIP1 HIP1R HK1 HKDC1 HMCES HMGA2 HMOX2 HNMT HNRNPA1 HNRNPA3 HPCAL1 HPS5 HRAS HSD17B4 HSDL2 HSPA8 HSPBP1 HSPH1 HTRA1 IDUA IER3IP1 IGBP1 IGF2BP1 IGF2BP3 IKBKB IKBKE IL18 IL4I1 IL4R ILK IMPA2 INCENP INPP5A INTS8 IPO4 IPO7 IPO9 IQGAP2 IQGAP3 IRAK2 ISLR ITGA2 ITGA4 ITGB2 ITIH3 JAM3 JCHAIN JMY JPT1 KARS1 KIF4A KLHL6 KPNA1 KPNA6 KPNB1 KRT14 KRT8 LAD1 LAMB1 LAMTOR1 LANCL1 LANCL2 LCP2 LDB3 LDHB LECT2 LIMS1 LIPA LMCD1 LOXL1 LRP1 LRPPRC LRRC40 LRRC59 LRWD1 LVRN LY86 LYPLA2 LYZ LZIC MAP1A MAP2K6 MAPK14 MAPK8IP3 MAPK9 MAPKAPK3 MARCKS MCEE MCM4 MCTS1 MERTK MGLL MIF MIMS2 MIPEP MMRN2 MMS19 MMUT MPC2 MRPL1 MRPL12 MRPL44 MRPS17 MRPS22 MRPS27 MRPS34 MSH2 MTFP1 MTPAP MTX2 MYBL2 MYBPC1 MYD88 MYH10 MYH7 MYH7B MYH9 MYL11 MYL6 MYO1E MYO1F MYO6 NAA16 NAA25 NAAA NAPA NCAM1 NCKAP1 NCKAP1L NDC80 NDUFA1 NDUFA10 NDUFA2 NDUFA5 NDUFA6 NDUFA8 NDUFAB1 NDUFAF2 NDUFB10 NDUFB9 NDUFS3 NDUFS8 NEIL1 NELFB NFKBIE NHERF1 NID2 NIPSNAP1 NIPSNAP2 NIPSNAP3A NKAPL NMNAT1 NMRK2 NMT2 NNT NPM3 NR2F6 NRIP1 NSDHL NT5C1B NTM NUDT2 NUMB NUP42 NUP93 OLFML3 OPTN OSTC OSTM1 OTUB1 P3H3 P4HB PACSIN2 PACSIN3 PANK3 PAPLN PARVA PCID2 PCNP PDCD6 PDCL3 PDIA4 PDK1 PDK3 PEX5 PGAM1 PGM3 PGRMC1 PGRMC2 PHB1 PHB2 PHRF1 PHYHIPL PHYKPL PIK3AP1 PLD1 PLEKHA1 PLG PLK2 PLOD2 PLS3 PMPCA PMVK POLR2I POMGNT1 POR PPCS PPIC PPP1CA PPP1CC PPP1R21 PPP1R7 PPP1R9B PPP3R1 PPP6C PRCP PRIM1 PRKACB PRKAG1 PRKAR2A PRKCD PRKD3 PRMT1 PSAP PSMA1 PSMA7 PSMB2 PSMC2 PSMC3 PSMC5 PSMC6 PSMD10 PSMD11 PSMD12 PSMD13 PSMD3 PSMD6 PSME3 PTER PTP4A2 PTPA PTPRC PXDN RAB11B RAB14 RAB15 RAB2A RAB34 RAB35 RAB3B RAB5A RAB5C RAB6A RAB7A RAB8B RACGAP1 RAI14 RALA RALB RANBP1 RANBP6 RANGAP1 RAP1GDS1 RASA3 RASAL1 RBM3 RBM38 RBMS3 RCN2 RDH10 RDX REEP5 RFC5 RFTN1 RHOT1 RMDN1 RNF114 RNH1 RO60 ROCK2 ROMO1 RPIA RPP30 RPRD1B RPS17 RPS28 RREB1 S100A10 S100A11 SAAL1 SAR1A SAR1B SBDS SCAMP1 SCD SCEL SCFD1 SCUBE2 SDC1 SDHB SDHC SDR16C5 SEC11A SEC22B SEC61A1 SEPTIN11 SEPTIN2 SEPTIN5 SEPTIN7 SERPINB10 SERPINB2 SERPINF1 SF3B5 SF3B6 SFN SFRP1 SGO1 SH3BP1 SH3KBP1 SH3PXD2B SHCBP1 SIGMAR1 SKIC3 SKP1 SLBP SLC25A1 SLC25A11 SLC25A4 SLC25A5 SLC25A6 SLC2A6 SLC6A6 SLC9A1 SLIRP SMPD4 SMPDL3A SNF8 SNRPA1 SNX12 SNX2 SNX32 SNX4 SP4 SPAG5 SPATA2 SPINK5 SPPL2A SPTAN1 SPTBN1 SPTLC1 SRL SSH2 ST6GAL1 STIP1 STK38L STMN1 STMN2 STX12 STX7 SULT1B1 SULT1E1 SUPV3L1 SURF1 SVIL SWAP70 SYAP1 SYNGR3 SYNPO TACC3 TALDO1 TAPBP TARS1 TARS3 TASOR TBK1 TCEA1 TCP1 TEAD1 TEC TGM3 TGM4 THOC7 THSD4 TIMD4 TIMM21 TIMM50 TJP2 TJP3 TKFC TM9SF2 TMED5 TMEM11 TMEM214 TMEM59 TMEM87B TMOD3 TMSB15B TNNC2 TNPO1 TNRC6A TOMM70 TPM3 TPM4 TPRKB TPRN TPST1 TPX2 TRNT1 TSNAX TSPAN15 TSPAN3 TTYH3 TUBAL3 TUBGCP2 UBAC1 UBE3C UBLCP1 UFL1 UNC45A UPP1 UQCR10 UQCRHL UQCRQ USF1 USP43 UTP6 UTRN VASH1 VCAM1 VCL VPS33B VPS35 VPS53 VTN WASHC4 WASHC5 WDHD1 XPO1 XPO4 XPOT XXYLT1 YAP1 YBX1 YBX3 YKT6 YWHAB YWHAE YWHAG YWHAH YWHAQ YWHAZ ZC2HC1A ZC3H11A ZCCHC10 ZMAT2 ZMIZ1 ZMPSTE24 ZNF512B ZW10
Column: Table_1.XLSX-I21vsC-Gene_name
Caption: segments numbered 138,043. In total, 8,193 proteins were identified, of which 7,842 were quantified (**Supplementary Table 1**)  Click here for additional data file

Genes (981): AACS ABCA8 ABCC1 ABCE1 ABI3 ABLIM1 ACADL ACP1 ACSL5 ACSS1 ACTA1 ACTN1 ACTN2 ACTN4 ACTR3B ADD1 ADD3 ADI1 ADSS1 AFP AGRN AGT AHCY AHNAK2 AHSA1 AIMP2 AK2 AKR1D1 AKR7A2 AKT1 ALB ALCAM ALDH1A3 ALDH1L2 ALDH6A1 ALDH7A1 ALDOB ALG12 ALG2 ALG5 ALOX15B AMPD2 ANK3 ANKMY2 ANKRD13D ANKRD44 ANO5 ANPEP ANXA1 ANXA11 ANXA2 ANXA4 ANXA5 ANXA6 ANXA7 ANXA8L1 APOA4 APOB APPL2 ARAP3 ARF1 ARF4 ARFIP2 ARHGAP1 ARHGAP15 ARHGAP25 ARHGAP6 ARHGDIB ARHGEF26 ARL15 ARMC6 ARMC8 ARPC1B ARPP19 ARSA ARSB AS3MT ASAH1 ASPG ASS1 ATAD1 ATAD3B ATAD5 ATL1 ATP12A ATP2A1 ATP2A3 ATP2B4 ATP5F1C ATP5F1E ATP5MF ATP5MG ATP5PB ATP5PD ATP5PO ATP6V0C ATP6V1C1 ATP6V1E1 ATP6V1G1 B2M B4GALT2 BAAT BAIAP2 BCKDHA BCKDHB BDH2 BHMT2 BICD2 BIN1 BIN2 BLMH BRD3 BST1 BTF3L4 BTK BUB1 BUB1B BYSL BZW1 C4A CAB39 CACNA2D1 CACYBP CADM3 CALML3 CANX CAPN5 CAPN6 CAPZB CARD11 CARD9 CARMIL2 CASK CASP3 CASP6 CCDC12 CCNB1 CCT2 CCT3 CCT5 CCT6A CCT7 CD109 CD1C CD36 CD40 CD44 CD72 CD82 CDC27 CDC37 CDC42BPA CDCA2 CDK5 CELF2 CENPE CENPP CENPQ CEP128 CEP192 CFAP20 CGNL1 CHAF1B CHCHD10 CHCHD3 CHEK2 CHMP1B CHMP2B CHORDC1 CHP1 CHST2 CISD1 CISD2 CKAP2 CKAP4 CKM CLCC1 CLIC3 CLIC4 CLMP CLN5 CLPTM1L CLSPN CLTCL1 CMAS CNN2 CNN3 COA7 COBLL1 COG3 COL12A1 COL14A1 COL1A1 COL1A2 COL3A1 COL5A1 COL6A3 COLEC12 COPE COPS3 COPS4 COPZ1 COQ3 COQ5 COQ9 CORO1C COX4I1 COX5A COX6A1 COX6C COX7A2 COX7C COXFA4 CPD CPM CPT1A CR1L CRABP1 CRABP2 CRIP2 CRY1 CRYM CS CSE1L CSK CTBP2 CTH CTNNA1 CTNNB1 CTNNBL1 CTSB CTSC CTSD CTSG CTSH CTSS CTSZ CUL1 CUL2 CUL5 CUX1 CYB561A3 CYBA CYBRD1 CYFIP1 CYP20A1 DAAM2 DAB2 DAB2IP DAP DBI DCHS1 DCN DCPH1 DCPS DCUN1D1 DENND2D DERA DHCR7 DHRS7 DLG1 DLGAP5 DNAJA4 DNAJB4 DNAJB6 DNAJC3 DNAJC8 DNASE2 DNMT3A DOCK1 DOCK2 DOCK8 DOK1 DPF3 DPY19L1 DPYD DR1 DSTYK DTYMK DUT DYNC1LI2 EBF1 ECH1 ECI2 ECT2 EEF1B2 EEF1D EFHD1 EFHD2 EIF2AK4 EIF2B2 EIF2S1 EIF3E EIF3K EIF3L EIF3M EIF4A2 EML4 ENAH ENPP3 ENSA ENTPD2 EPB41L4B EPHB2 EPHX1 EPHX2 EPS8 EPX ERO1B ESCO2 ETFDH EVI2A EXOC8 EZH2 EZR F2 F3 FABP5 FABP7 FAF2 FAM114A1 FAM120B FAM3C FAM3D FAM76B FARP1 FAS FASTKD4 FBN2 FBN3 FBP1 FBXO5 FCHSD1 FDPS FECH FGA FGB FGG FHIP2A FKBP10 FKBP8 FKBP9 FLI1 FLT1 FMO3 FNBP1L FOXO1 FSCN1 FYN GABPA GALE GBP7 GCDH GCLC GGA2 GGACT GGCT GGPS1 GGT5 GIT1 GLA GLCCI1 GMFB GMIP GMPR GNA11 GNA13 GNAI1 GNAI2 GNAO1 GNAQ GNAS GNE GNPDA2 GNS GOLIM4 GOLM1 GPD1L GRAPL GSDMA GSN GSTK1 GSTM2 GSTZ1 GUK1 GYPC HACD3 HACL2 HADH HBB HBE1 HBS1L HCLS1 HDAC4 HDHD2 HERPUD2 HID1 HIP1 HIP1R HIVEP2 HJURP HK1 HKDC1 HMCES HMGA2 HMOX2 HNMT HNRNPA1 HNRNPA3 HPCAL1 HPS5 HSDL2 HSPBP1 HSPH1 IDUA IGBP1 IGF1R IGF2BP1 IGF2BP3 IL18 IL2RG IL4R ILK IMPA2 INCENP INF2 INPPL1 INTS10 INTS8 IPO7 IPO9 IQGAP2 IQGAP3 IRAG2 IRAK2 IRF2BP2 IRF6 ISLR IST1 ITGA4 ITGB2 JAM3 JCAD JCHAIN JMJD6 JMY JPT1 KANK3 KARS1 KATNAL2 KIF13B KIF15 KIF18B KIF5C KLHL6 KNG1 KPNA1 KPNB1 KRT14 KRT18 KRT24 KRT40 KRT8 L3HYPDH LAMA3 LAMA5 LAMB1 LAMC1 LANCL1 LANCL2 LCAT LCP1 LCP2 LDB3 LDHB LECT2 LGMN LIMS1 LIN7C LLGL1 LMCD1 LMO7 LOXL1 LPXN LRCH2 LRP1 LRPAP1 LRPPRC LRRC1 LRRC40 LRRC59 LSM14A LUM LUZP1 LY86 LYZ LZIC MAGT1 MAOB MAP1A MAP1B MAP2K6 MAPK14 MAPK9 MAPKAPK2 MAPKAPK3 MARCKS MAT1A MCEE MCM2 MCM4 MCM5 MCM6 MDK MECR MED28 MEIS1 MERTK MGLL MGST1 MIF MIPEP MIS18BP1 MMRN2 MMUT MOSPD1 MPC2 MPP1 MRC2 MRPL1 MRPL12 MRPL30 MRPS22 MRPS27 MRPS28 MRPS34 MSH2 MSH6 MTFP1 MTPAP MTPN MYBL2 MYBPC1 MYD88 MYH10 MYH7 MYH7B MYH9 MYL11 MYL6 MYO18A MYO1F MYO5A MYO6 MYO9B NAA16 NAA25 NAAA NASP NCAPG NCAPH2 NCKAP1 NDC80 NDRG1 NDUFA1 NDUFA10 NDUFA13 NDUFA2 NDUFA5 NDUFA6 NDUFA8 NDUFAB1 NDUFAF2 NDUFB10 NDUFB3 NDUFB7 NDUFS3 NDUFS8 NDUFV3 NECTIN3 NEIL1 NFATC3 NFKBIE NHERF1 NHP2 NIBAN2 NID1 NID2 NIPSNAP1 NIPSNAP2 NME6 NMRK2 NMT2 NNT NOP16 NPL NPM3 NR2F2 NR2F6 NSD2 NSDHL NT5C1B NTM NUCB2 NUCKS1 NUDC NUGGC NUMB NUP210 NUP50 NUP93 OCLN OPTN ORC1 ORC4 OSBP2 OSTC OTUB1 P3H3 P4HB PACSIN2 PACSIN3 PAPLN PAPSS2 PARD3 PARVA PARVB PBK PBX3 PCID2 PCNP PDCD6 PDCL3 PDE3A PDIA3 PDIA4 PDIA5 PDK1 PDK3 PDLIM1 PECAM1 PECR PFDN1 PGAM1 PGAM5 PGAP1 PGLYRP2 PGM3 PGRMC1 PGRMC2 PHB2 PHLDB1 PICALM PIK3AP1 PIK3C2B PIK3CB PLCD1 PLD1 PLD4 PLEKHA1 PLEKHA2 PLEKHA5 PLEKHA6 PLIN2 PLOD2 PLPP3 PLS3 PLVAP PLXNB2 PMPCA PMS1 PMVK POF1B POFUT1 POGLUT2 POLL POLR2I POMGNT1 POR POSTN PPL PPM1G PPP1CA PPP1CC PPP1R12A PPP1R21 PPP1R7 PPP1R9B PPP2CA PPP2R5D PPP3CA PPP3R1 PRADC1 PRCP PREX1 PRIM2 PRKACB PRKAR2A PRKCB PRKCD PRKCI PRKD3 PSMA1 PSMA7 PSMB2 PSMC1 PSMC2 PSMC3 PSMC5 PSMC6 PSMD10 PSMD11 PSMD12 PSMD13 PSMD3 PSMD6 PTDSS1 PTGDS PTGS1 PTPA PTPRC PTPRM PXDN RAB11B RAB11FIP1 RAB12 RAB14 RAB15 RAB2A RAB35 RAB3B RAB5A RAB5C RAB6A RAB8B RAC2 RACGAP1 RAD18 RAD54B RAI14 RALA RANBP1 RANBP6 RANGAP1 RAP1GDS1 RASAL1 RBM3 RBM38 RBMS3 RBP5 RBSN RCN2 RCSD1 RDH10 RDX RECQL5 REPS2 RFTN1 RFXAP RMDN1 RNF114 RNF168 RO60 ROCK2 RPIA RPP30 RPRD1B RPS17 RPS26 RREB1 RSRC2 RSU1 RUNX1 S100A10 S100A11 S100A6 SAAL1 SACK1H SAMSN1 SAR1A SASH3 SAXO6 SBDS SCAMP1 SCARA5 SCD SCEL SCFD1 SCIN SCPEP1 SDC1 SDHB SDHC SDR16C5 SEC11A SEC22B SEC61A1 SELENBP1 SELENOM SEPTIN2 SEPTIN7 SEPTIN8 SERPINB1 SERPINB10 SERPINB2 SERPINF1 SERPINF2 SF3B4 SF3B5 SFN SFRP1 SGO1 SH3BP1 SH3KBP1 SH3PXD2B SH3YL1 SHCBP1 SHOC2 SHROOM2 SIX5 SKIC3 SKP1 SLBP SLC17A5 SLC25A1 SLC25A20 SLC25A4 SLC25A5 SLC2A6 SLC44A1 SLC4A1 SLC6A6 SLC9A1 SLCO2B1 SLX4 SMAD5 SMC4 SMIM19 SMPD4 SNAP23 SNAP91 SNF8 SNRPA1 SNTA1 SNTB1 SNTB2 SNX12 SNX32 SNX4 SOD3 SP4 SPAG5 SPART SPATA2 SPC25 SPINK5 SPTAN1 SPTBN1 SRL SRP68 SSBP2 SSH2 STIP1 STMN1 STMN2 STOM STX12 STX7 STXBP3 SULT1B1 SULT1E1 SVIL SWAP70 SYAP1 SYF2 SYK SYNE2 SYNE3 SYNGR3 SYNPO TALDO1 TAPBP TARS1 TCEA1 TCP1 TEAD1 TEC TERF2 TGFBR3 TGM3 TGM4 THSD4 TIMD4 TJP1 TJP2 TJP3 TMED5 TMEM11 TMEM214 TMEM38A TMEM38B TMEM59 TMOD3 TNFRSF13C TNFRSF1B TNPO1 TOM1 TOMM70 TPM3 TPP1 TPRN TPST1 TPST2 TPX2 TRIO TRNT1 TSNAX TSPAN15 TSPAN18 TSPAN3 TSPAN8 TSTD1 TTPAL TTYH3 TUBAL3 TUBGCP2 UAP1L1 UBE2I UBE4A UBLCP1 UFL1 UGT2A1 UHRF1 UNC45A UPP1 UQCR10 UQCRHL UQCRQ USP43 UTP6 UTRN VANGL1 VCL VILL VNN1 VPS33B VPS35 VPS53 VTN WASHC4 WASHC5 WDHD1 WDR33 WEE1 WIPF1 WLS XPO1 XPOT XXYLT1 YAP1 YBX1 YBX3 YKT6 YTHDF1 YWHAB YWHAE YWHAG YWHAH YWHAQ YWHAZ ZC2HC1A ZEB1 ZFAND6 ZMAT2 ZMIZ1 ZMPSTE24 ZNF503 ZNF512B ZRANB2 ZW10 ZWILCH
Column: Table_1.XLSX-I28vsC-Gene_name
Caption: segments numbered 138,043. In total, 8,193 proteins were identified, of which 7,842 were quantified (**Supplementary Table 1**)  Click here for additional data file

Paper: PMC8186552
